Paper: PMC3440365
Source: Rummagene, which extracts columns of genes from supplementary tables. Genes are given as human symbols even where the study used another organism, and not in the table's order.

Column: pone.0044736.s012.docx-0-Gene_symbol
Caption: serial dilutions of a standard and running PCR products on a 1% agarose gel (**Table S8**)  Primers used for real-time reverse-transcriptase quantitative PCR. Primers were designed to span introns or lie on an exon-exon junction. See Methods for description of assay conditions.(DOCX)  Click here for additional data file
Genes (12): BCL2, CEBPD, CNTNAP1, CREB1, GABRB1, GAPDH, IFITM2, MOBP, RBFOX1, RORA, RTN4, UBE3A
